Paper: PMC7403317 (part 7 of 10)
Source: Rummagene, which extracts columns of genes from supplementary tables. Genes are given as human symbols even where the study used another organism, and not in the table's order.

Column: 41598_2020_69905_MOESM5_ESM.xlsx-3_3-Unnamed_12
Caption: MIR205HG and PCAT18 in both cohorts (R > 0.3 p-value < 0.05) (Supplementary data **3.1**)  Supplementary Data 3
Genes (1034): A1BG, A2M, AANAT, ABCA8, ABCC1, ABCC11, ABCD2, ABHD14A, ABHD3, ABLIM2, ACLY, ACSL4, ACSM6, ACSS2, ACTN1, ACTN3, ADAM19, ADAMTSL1, ADAT2, ADCY3, ADM, ADORA2B, AFAP1, AFMID, AGXT2, AHNAK2, AJAP1, AKR1C4, AKT3, ALDH4A1, ALG11, ALKBH4, ALOX15, ALOX5AP, AMBN, AMPD3, ANKFY1, ANKH, ANKRD30B, ANKRD60, ANO3, ANPEP, AOAH, AP1S3, AP2A1, APEX2, API5, APMAP, APOBEC1, APOBEC3C, APOBEC3F, APOL2, APOL5, APOL6, APPBP2, AQP4, AQP6, AREL1, ARHGAP12, ARHGAP30, ARHGAP8, ARHGEF33, ARHGEF38, ARHGEF9, ARID2, ARL17A, ARL17B, ARL4C, ARMC8, ARMCX3, ARMCX5, ARMCX6, ASB4, ASIP, ASMT, ASS1, ATP10A, ATP13A4, ATP1A2, ATP1A4, ATP1B2, ATP1B4, ATP7B, ATR, B3GALT5, B3GNT8, BAZ1A, BBOX1, BCAP29, BCAT1, BCCIP, BCDIN3D, BMI1, BMPR1A, BOP1, BPIFA2, BPIFB1, BPIFB4, BRINP3, BRME1, BRMS1L, BST1, C11orf42, C14orf119, C16orf90, C17orf107, C1QTNF8, C1S, C2, C20orf173, C22orf15, C2orf72, C2orf76, C7orf57, C9orf57, CA10, CABP1, CADPS, CALCRL, CAMK1D, CAMKMT, CAMP, CAMSAP1, CAPG, CAPN11, CAPN9, CAPNS2, CASP6, CATSPER3, CBX3, CBY1, CCDC106, CCDC39, CCDC7, CCDC83, CCDC85C, CCNO, CCR1, CCSER2, CD109, CD14, CD163, CD2BP2, CD300E, CD84, CDADC1, CDC27, CDC42BPA, CDH10, CDH15, CDH18, CDH3, CDHR4, CDKL3, CDKL4, CDO1, CDX2, CEBPB, CELA3B, CEP192, CEP68, CEP76, CFAP141, CFAP276, CFTR, CHMP2A, CHRNA5, CHST2, CIMIP4, CITED1, CLDN19, CLDN2, CLEC14A, CLEC7A, CLHC1, CLXN, CMBL, CMTM2, CNGA2, CNIH1, COG3, COG6, COMMD3, COMMD9, COX6C, COX8A, CP, CPEB2, CPN1, CRADD, CRIP3, CRK, CRLF2, CRYBA4, CRYL1, CSNK1E, CSRNP3, CTRB2, CTSS, CTSW, CXCR6, CYBB, CYFIP2, CYP2A6, CYP2C19, CYP2C9, CYP2S1, CYP4A11, CYP7B1, CYRIA, CYTH1, DACH2, DAO, DBR1, DCDC2, DCHS2, DDR2, DEFB119, DEFB126, DENND3, DENND5A, DESI1, DHRS12, DIAPH1, DIO1, DIS3, DNAJB8, DNAJC1, DNAJC3, DNAJC6, DNM1, DOC2A, DRAM1, DRC12, DSE, DSP, DUSP15, DUSP4, DYNLT3, DYTN, ECSCR, EFCC1, EFHB, EFNA5, EFNB1, EGFL6, EGLN1, EID1, EIF2B5, EIF3D, ELFN2, ELSPBP1, EMC3, EML5, EMX1, ENO2, ENO4, ENTPD8, ENTREP1, EPN1, EPS8L3, ERBB4, ESCO1, ESD, ESRRG, ETNK2, ETNPPL, ETV3, ETV6, EXT1, EYS, F10, F11, F13B, FABP2, FADS3, FAM120B, FAM133A, FAM13A, FAM162B, FAM217A, FAM222A, FAM25A, FAM47B, FAT1, FBLN1, FCAR, FCGBP, FER1L5, FETUB, FIBP, FJX1, FKBP1B, FMNL2, FMO5, FNDC3A, FOXA3, FOXD4, FOXL1, FOXN3, FSHB, FTSJ1, FUOM, FURIN, FYB1, GABBR2, GABRG1, GABRG2, GABRP, GAD1, GADD45A, GARIN4, GATA1, GBP1, GBP2, GBP3, GC, GDPD1, GIP, GJA4, GJB1, GK, GKAP1, GLG1, GLIPR1L2, GLRA3, GNRH2, GOT1L1, GPALPP1, GPAM, GPATCH2, GPR119, GPR137, GPR157, GPR19, GPR33, GPRC5D, GPRIN1, GPRIN2, GPX5, GRIA2, GRIN2B, GRIN2C, GRK6, GRK7, GRM2, GRM7, GTF2F2, GTF3C4, GTF3C5, GTSE1, GUCY2C, GUCY2F, H2AC13, H2AC16, HAND2, HAO1, HAPLN3, HAVCR2, HCLS1, HCRTR2, HCST, HDDC2, HERPUD2, HES2, HGD, HID1, HIPK3, HIVEP2, HLF, HNF4A, HNRNPA1L2, HORMAD2, HOXB8, HOXC5, HRH1, HRK, HSD3B7, HSPA12A, HSPA2, HSPB9, HTATIP2, HTN3, HTR1B, HTR1E, HUWE1, HYAL2, IAPP, IFNA10, IFNAR2, IGFBP2, IL10RB, IL18R1, IL1B, IL1R1, IL34, IL6, ILDR2, INO80, INO80C, INTS6, INVS, IPO4, IRX4, ITGAE, ITGAM, ITGB2, ITGB7, ITGB8, ITIH1, ITIH2, ITPR2, JMJD7, KARS1, KAT7, KCNH3, KCNJ13, KCNJ6, KCNS1, KCNS3, KCTD17, KDELR1, KDM4C, KDM5B, KHDRBS2, KIF2A, KIN, KIR3DL3, KL, KLF13, KLHL14, KLHL30, KLHL4, KLK10, KLRB1, KPLCE, KRR1, KRT222, KRTAP12-3, KRTAP16-1, KRTAP22-2, KRTAP3-1, KYNU, L1CAM, LAIR2, LAMC2, LCE2A, LCE5A, LCN9, LDLRAD2, LDLRAD3, LGALS14, LGI3, LHFPL5, LIF, LILRB1, LIMK2, LIMS1, LIN9, LITAF, LPGAT1, LRP12, LRRC27, LRRC31, LRRC46, LRRC63, LRRC8C, LRRTM2, LY6G6F, LYNX1, LYPD4, MAB21L1, MACROD1, MACROD2, MAGEC2, MALRD1, MALT1, MAN2A1, MAP3K5, MAP7D3, MAPK8IP2, MARCHF10, MATN2, MBD3L3, MBD3L4, MBOAT7, MCCD1, MCM5, MED25, MED4, MEST, MGAT4C, MIB1, MICU2, MIEN1, MIER1, MISP, MLKL, MMP1, MMP14, MMP7, MNX1, MON2, MORC4, MPPE1, MPST, MROH2B, MRPS31, MRTFA, MSRA, MTFR2, MTMR11, MTMR8, MTMR9, MTRF1L, MTX3, MUC16, MYC, MYCBP, MYH2, MYL7, MYO1E, MYO5A, MYO7A, MYOC, MYOZ1, MZT1, MZT2B, N4BP2L2, NABP1, NADK, NANOS1, NANOS2, NAPG, NAT2, NAV2, NCCRP1, NCF2, NCK1, NCOA6, NDRG1, NDUFA1, NECAB2, NELFB, NENF, NF2, NFASC, NFE2, NFKBIA, NHS, NOBOX, NOL9, NOSIP, NOSTRIN, NPR3, NR0B1, NR2C2, NR2E3, NR2F1, NRP2, NRXN1, NSF, NSUN7, NT5C1A, NTN1, NTNG1, NTSR1, NUDT4, NUFIP1, NUP210, NUP50, NXN, NXPH1, NXPH2, OAZ3, OCEL1, OLFM3, OPN4, OPRM1, OR10W1, OR14A16, OR1I1, OR2C3, OR2H1, OR2M4, OR2T10, OR2Z1, OR4E2, OR4Q3, OR4S2, OR51D1, OR52N5, OR56B4, OR5A1, OR5AN1, OR5D16, OR5H14, OR5H2, OR5W2, OR6C3, OR6V1, OSM, OTC, OTOA, OTUD4, OVGP1, OVOL3, OXLD1, OXSR1, P2RY6, PAAF1, PABPC1L2B, PABPC5, PAGE1, PAQR9, PASD1, PATZ1, PAX2, PCBP3, PCK2, PDCD1LG2, PDE11A, PEAK3, PELI2, PENK, PERP, PFKP, PGA3, PGAP4, PGF, PHACTR2, PHF10, PHYHIPL, PIBF1, PIGF, PIK3CB, PIK3CD, PIK3R2, PIM1, PKD1L1, PKD1L3, PKP1, PLA2G2C, PLA2G4F, PLAUR, PLEKHF1, PLET1, PLG, PLOD2, PLSCR1, PML, PNLDC1, POLR1F, POU6F2, PPIP5K2, PPP1R3A, PPP2R1A, PPP2R5A, PPP3R2, PRAMEF1, PRAMEF12, PRAMEF15, PRAMEF26, PRAMEF9, PRB2, PRDX2, PREPL, PRKAA1, PRKX, PRMT8, PRPH2, PRR32, PRRG1, PRSS37, PRSS41, PSG9, PSMD7, PTAFR, PTGER2, PTGS1, PTOV1, PTPN22, PTPRCAP, PTPRE, PTPRU, PVR, QSER1, RAB27A, RAB3A, RAB3IL1, RAB6B, RABGEF1, RALGAPA2, RAMP2, RANGAP1, RAPGEF3, RAPSN, RASA2, RASA3, RASAL2, RASD2, RASGEF1A, RBBP8, RBM26, RBMS2, RBPJL, RCBTB1, RCN1, RCVRN, RECQL, REDIC1, REG3A, RELN, REPIN1, RETNLB, RFX2, RIMS1, RLN1, RLN3, RMDN2, RNASE10, RNASE9, RNF11, RNF149, RNF19B, RNF213, RNF222, RNMT, RNPEP, RO60, RPS27L, RPS5, RRP7A, RSAD1, RTP2, S100A12, S100A8, S100G, SAA1, SAA2, SAA4, SAMSN1, SAP25, SATL1, SBSPON, SCAF1, SCAF11, SCAF8, SCG3, SCGB1D1, SCGN, SCN7A, SCO2, SCP2, SCRN1, SEC23B, SERBP1, SERPINA6, SERPINB7, SERPINB8, SERPINC1, SERPING1, SEZ6, SFN, SFT2D2, SGCA, SGTA, SH3BGRL2, SH3BP1, SH3PXD2B, SHE, SHISA8, SINHCAF, SKAP2, SLAMF8, SLC16A12, SLC17A6, SLC18A1, SLC18A2, SLC25A15, SLC25A21, SLC27A2, SLC28A2, SLC2A12, SLC2A14, SLC2A3, SLC30A10, SLC35B3, SLC35E4, SLC35F3, SLC36A3, SLC38A11, SLC39A14, SLC3A1, SLC41A2, SLC4A10, SLC4A1AP, SLC4A4, SLC5A4, SLC5A8, SLC6A17, SLC9A3, SLC9C2, SLITRK2, SLITRK6, SMAD6, SMARCA1, SMARCE1, SMCO4, SMCP, SMIM29, SNIP1, SNX10, SNX24, SOHLH2, SORCS1, SOX1, SOX13, SPAG11B, SPATA12, SPATA21, SPATA6, SPATA6L, SPCS2, SPDYE3, SPECC1, SPEG, SPHK2, SPIRE1, SPMIP5, SPMIP6, SPMIP8, SPRY2, SPRYD7, SPTBN4, SRGN, SSH1, SSU72, SSX3, SSX7, STAC3, STAG1, STATH, STAU2, STK32B, STK38, STOM, STOML3, STX11, SUCLA2, SUGT1, SUPT16H, SUV39H1, SYCP1, SYNC, SYNPO, SYNPR, SYPL2, SYTL5, TAAR5, TAAR6, TACC3, TAFA2, TAGLN2, TAP2, TARBP1, TAS2R41, TAS2R9, TASP1, TBC1D25, TBCK, TBKBP1, TCEAL1, TCEAL7, TCF20, TCN2, TCP11L1, TDRD1, TDRD6, TEKT2, TENT4A, TENT5B, TES, TEX35, TEX55, TFB1M, TFDP3, THBS3, THSD7A, TICAM2, TIE1, TIMP2, TLL2, TLNRD1, TLR8, TLX2, TMA7, TMC7, TMEM132B, TMEM169, TMEM170A, TMEM202, TMEM43, TMEM59, TMEM65, TMEM79, TMT1A, TMTC2, TNF, TNFAIP3, TNFRSF10A, TNFRSF1B, TNFRSF9, TNIP1, TNIP3, TNN, TNPO3, TOMM6, TP53AIP1, TP53BP2, TP53INP2, TPRX1, TRAPPC4, TRDN, TRIB2, TRIM13, TRIM28, TRIM29, TRIM44, TRIM45, TRIM60, TRPC4, TRPM7, TSPAN14, TSPAN17, TSPAN4, TSPAN7, TSPAN8, TSR2, TTC36, TTC6, TTLL12, TTLL9, TUB, UBASH3B, UBE2M, UBE2N, UBL5, UFM1, UGT2B4, UGT3A2, ULK4, UNC13A, UQCRQ, USP14, USP17L4, USP51, UXS1, VAV2, VCL, VEPH1, VGLL1, VIP, VN1R3, VPS41, VRK3, VWA8, WBP1, WDFY2, WDR5, WDR59, WDR87, WDR93, WEE2, WFDC9, WNT16, WNT3A, XAF1, XRN1, YAF2, YIPF1, YPEL2, ZBTB37, ZBTB45, ZC2HC1B, ZC2HC1C, ZC3H13, ZDHHC13, ZDHHC2, ZFP1, ZFPM1, ZMYM4, ZMYND10, ZMYND19, ZNF10, ZNF211, ZNF256, ZNF275, ZNF300, ZNF324, ZNF333, ZNF385D, ZNF441, ZNF468, ZNF480, ZNF513, ZNF525, ZNF552, ZNF555, ZNF560, ZNF563, ZNF564, ZNF580, ZNF583, ZNF584, ZNF587, ZNF606, ZNF610, ZNF613, ZNF616, ZNF618, ZNF649, ZNF665, ZNF701, ZNF808, ZNF813, ZNF816, ZNF823, ZNF83, ZNF836, ZNF845, ZNF888, ZPLD1, ZSCAN4

Column: 41598_2020_69905_MOESM5_ESM.xlsx-3_3-Unnamed_16
Caption: MIR205HG and PCAT18 in both cohorts (R > 0.3 p-value < 0.05) (Supplementary data **3.1**)  Supplementary Data 3
Genes (1207): ABCA13, ABCB7, ABHD11, ABHD6, ABTB2, ACAD8, ACADM, ACADS, ACOT8, ACOXL, ACP6, ACSM3, ACSS1, ACTA1, ACTBL2, ADAM21, ADAMTS14, ADAMTSL2, ADAMTSL5, ADCY7, ADPRH, AFF4, AGBL3, AGR3, AHCYL1, AK4, AKAP11, AKAP8L, ALG10B, AMN, AMN1, ANAPC15, ANK2, ANKHD1, ANKMY2, ANKRD18A, ANKRD18B, ANKS1B, ANKUB1, ANO10, ANXA3, AP1AR, AP1G1, AP4M1, APAF1, APBA1, APC, APEH, APLP1, ARF1, ARF3, ARFGAP1, ARFGAP2, ARFGEF1, ARFGEF2, ARHGAP10, ARHGAP28, ARHGAP32, ARHGAP33, ARID2, ARMCX1, ARMCX2, ARR3, ARRB2, ARRDC3, ARSB, ARVCF, ASB13, ASB18, ASB8, ASCL1, ASL, ASPG, ATAD3B, ATF6, ATG12, ATOH1, ATP1B3, ATP5F1B, ATP5ME, ATP7A, ATXN7L2, B3GAT3, B3GNT7, B4GALT1, BACE2, BASP1, BATF3, BAX, BCAS4, BICD2, BLOC1S1, BLOC1S4, BLVRB, BLZF1, BMPR1B, BOD1, BPHL, BRD8, BROX, BRWD3, BST1, BST2, BTBD2, BTBD9, BTG1, BTRC, C11orf87, C11orf91, C19orf33, C1QTNF1, C1QTNF2, C1orf216, C1orf226, C1orf56, C4orf33, C5AR1, C5orf24, C5orf46, C5orf58, CA4, CABIN1, CABP7, CACNA1C, CACNA1F, CACNB1, CALB2, CAMK2N2, CAMLG, CAPN15, CAPN3, CARD11, CASD1, CBFA2T2, CCDC158, CCL11, CCL13, CCL23, CCL4L2, CCNJL, CCNT1, CD163L1, CD59, CD72, CD99L2, CDC23, CDC42, CDC42EP2, CDC42EP3, CDH22, CDHR1, CDK13, CDK5R1, CDK5RAP1, CEACAM18, CEMIP2, CENPW, CEP120, CEP44, CERCAM, CERS4, CHD6, CHRNB1, CHTOP, CIMIP5, CIRSR, CLASP2, CLDN14, CLDN18, CLDND2, CLEC3A, CLGN, CLINT1, CLMN, CLTCL1, CLTRN, CMTM7, CNOT8, CNP, CNTLN, CNTNAP5, CNTRL, COA5, COASY, COG2, COG6, COL13A1, COL4A3, COL4A4, COMMD10, COMMD7, COPA, COPB1, COPS6, COPZ1, COQ6, COX17, COX6C, COX7C, CPNE3, CR1, CRBN, CRELD2, CRNKL1, CROCC, CRYGN, CRYZL1, CSF2, CSK, CSKMT, CSNK1A1, CSNK1A1L, CSNK1G3, CSTB, CTAGE15, CTAGE6, CTCF, CTDNEP1, CTNNBL1, CTR9, CTSB, CTSF, CUL4B, CUX1, CUX2, CWC27, CXCL2, CXCR4, CYP2D6, CYP51A1, DAPL1, DAW1, DCAF16, DCAF5, DCAF8, DCAF8L2, DCP2, DCTN4, DDX27, DDX46, DDX59, DDX6, DEFA5, DEFB121, DEFB131A, DELE1, DEMA1, DGAT1, DHCR24, DHPS, DHX29, DIDO1, DISC1, DMAC2L, DNAAF2, DNAH11, DNAI3, DNAI7, DNAJA4, DNAJC12, DNAJC17, DNPEP, DPY19L3, DPY19L4, DSCAML1, DSE, DTWD2, DTX4, DUOX2, DYNC2H1, DYNLRB2, DYRK1A, DYSF, DZANK1, ECH1, ECHDC1, EEF1A1, EEF2, EEFSEC, EFEMP1, EFNA2, EHBP1, EIF3G, EIF4E1B, EIF4H, ELAC2, ELF2, ELMO2, ELN, ELOVL2, ELOVL5, ELP4, EML1, ENSA, ENTR1, EPB41, EPB41L5, EPHA8, EPS15L1, ERCC8, ERGIC1, ESM1, ETF1, EVC2, EVPLL, EXOSC7, FAAH, FABP6, FADS6, FAF2, FAH, FAM110C, FAM162A, FAM177B, FAM20A, FAM228A, FAM3D, FAM43B, FAM50B, FAM8A1, FANCM, FAR1, FAXDC2, FBXL17, FBXL5, FBXO22, FBXO3, FBXO30, FBXW10, FBXW10B, FBXW11, FBXW2, FDCSP, FEM1A, FEM1C, FEZF1, FGF11, FGF9, FGL1, FIGLA, FKBP1A, FLII, FLOT2, FNDC3B, FNDC4, FNIP1, FOXC1, FOXR2, FTMT, FXYD3, FZD1, GABPA, GABRR2, GALNT14, GALNT3, GANC, GAP43, GAS1, GAS2, GAS2L2, GAST, GCK, GDF15, GDPGP1, GFAP, GFM2, GHR, GJA8, GJC3, GLIPR2, GLIS3, GLRA2, GLYR1, GMDS, GMEB2, GNMT, GOLGA6L2, GON4L, GOT2, GPD2, GPHN, GPR108, GPR153, GPR161, GPR35, GPR68, GPR82, GPRC5B, GPX4, GRAMD1A, GRIK4, GRTP1, GSDMA, GSDMC, GSTA1, GSTA2, GSTA5, GSTM3, GSTO2, GTF2IRD2, GTF2IRD2B, GUCY2D, GZF1, GZMM, H2AJ, H3-3A, HAP1, HARS1, HARS2, HAS1, HBB, HBQ1, HDAC3, HDGFL1, HECW1, HEPACAM2, HGFAC, HHLA1, HIC1, HIC2, HIGD1A, HIP1, HLX, HMGCS2, HMGXB3, HMX1, HOXD10, HPS1, HS3ST1, HSD17B1, HSD3B1, HSDL1, HSFX1, HSFX2, HSPA4, HSPA9, HTRA4, HYDIN, IARS2, IBSP, ICAM4, ICE2, IFT122, IFT22, IFT52, IFT80, IGIP, IGSF8, IK, IL11, IL12A, IL22, IL27RA, ING2, INHA, INO80B, INTS10, INTS3, INTS6, IPO11, IRX1, ISOC1, ITGAD, ITGB4, JMY, JOSD1, KANSL3, KAT6B, KCNA4, KCNA6, KCNA7, KCNC1, KCNJ14, KCNJ18, KCNJ2, KCTD15, KCTD6, KDM3B, KDM6A, KIAA1191, KIF16B, KIF3A, KIF5C, KLHDC2, KLHL20, KLHL40, KMT2A, KPNA1, KPNA4, KPNB1, KPRP, KRIT1, KRT10, KRT16, KRT26, KRT28, KRT33B, KRT76, KRT77, KRTAP26-1, KRTAP4-1, KRTAP4-12, KRTAP6-3, KRTAP8-1, L2HGDH, LARP1, LARS1, LEMD1, LGALS13, LGI2, LGR5, LIPG, LMAN2L, LMOD3, LOXL4, LPIN3, LRIG2, LRIG3, LRRC61, LRRN2, LSM11, LSM14B, LTBP1, LTN1, LXN, LYPD1, LYZL6, LZTS1, MACIR, MACROH2A1, MAGEA9, MAGEA9B, MAGIX, MAML1, MAOA, MAP1B, MAP1LC3A, MAP3K19, MAP7D1, MAPK3, MAPK4, MAPK8IP1, MAPK9, MAPRE1, MARCHF6, MARCKS, MAT2A, MATCAP1, MATK, MATR3, MB21D2, MBD3, MBD3L5, MBTPS2, MCAM, MEAF6, MED12, MED15, MED28, MEI1, MEIG1, MEPE, METTL21C, MEX3C, MFAP3, MFHAS1, MFSD1, MICAL1, MICOS10, MIER3, MIPOL1, MIX23, MKNK1, MLLT1, MOB4, MOCS3, MORF4L2, MRAP2, MRC1, MRGPRX4, MROH9, MRPL46, MRPL53, MRPL55, MSH3, MTREX, MTX2, MVB12A, MYBPC2, MYH3, MYH4, MYH6, MYH7, MYH7B, MYLK3, MYO16, MYO1A, MYO1B, MYSM1, MZT1, NACC2, NAF1, NAGLU, NAT1, NAT16, NBPF4, NCAPD3, NCMAP, NCOA2, NCOA3, NCOA5, NCOA7, NDEL1, NDFIP1, NDUFA2, NDUFA5, NDUFA6, NDUFAF5, NDUFAF6, NDUFB4, NDUFC1, NEB, NECAB3, NEFM, NEUROD1, NFRKB, NHP2, NIBAN2, NINJ2, NIT1, NKAIN1, NKAP, NKX2-2, NKX2-8, NKX3-2, NLRC4, NLRP14, NLRP9, NME6, NMT1, NMUR1, NNT, NOG, NOL4L, NOS1AP, NPAP1, NPEPL1, NRG3, NSD1, NTF4, NTMT1, NTNG2, NUDT1, NUDT18, NUS1, NYAP1, OCIAD2, ODAM, OLIG1, ONECUT1, ONECUT3, OR10A7, OR10G2, OR10H4, OR14C36, OR1S1, OR2A14, OR2J1, OR2S2, OR2T11, OR4C16, OR4D11, OR4K1, OR4K14, OR4S1, OR51V1, OR5B3, OR5T2, OR5T3, OR9Q2, OSMR, OTOA, OTUD7B, P2RY4, P2RY6, P4HTM, PABIR1, PABIR2, PAK3, PALS1, PANK3, PARD6B, PBX1, PCBD2, PCCB, PCF11, PCLO, PCMTD2, PDCD10, PDE4B, PDE4D, PDE6H, PDXDC1, PECR, PES1, PEX1, PEX11A, PEX16, PEX19, PFDN1, PFKM, PFN1, PGGT1B, PGM2L1, PHAF1, PHAX, PHF20, PIANP, PIAS2, PIAS4, PILRB, PIP5K1A, PITPNA, PKLR, PLA2G2A, PLAU, PLCL2, PLD1, PLEKHM1, PLLP, PLSCR3, PMF1, PMFBP1, PMP2, POC5, POLE3, POLL, POLR2I, POLR3F, PORCN, POTED, POTEG, POU2F1, POU4F3, PPARG, PPIP5K2, PPOX, PPP1R14B, PPP1R3D, PPP2CA, PPP2R2C, PPP4R4, PRDM10, PRKACA, PRKAR1A, PRMT7, PRP4K, PRPF39, PRPF6, PRRC1, PRSS21, PRSS38, PSEN2, PSENEN, PSG5, PSMC3IP, PSMC6, PSMD8, PURA, PVRIG, PXMP4, PYROXD2, QPCTL, QRICH1, R3HDM2, RAB29, RAB30, RAB33B, RAB39B, RAB3GAP2, RAB6C, RAB6D, RAD21L1, RAD50, RAE1, RAG1, RALGAPB, RALGPS2, RANBP10, RANBP3, RANBP9, RAP1GAP2, RAP2B, RAP2C, RAPGEF6, RARRES1, RARRES2, RARS1, RBM22, RBM41, RBM42, RBP1, RC3H1, RCOR3, RDH10, REC114, REEP1, REEP5, RELT, REST, RFX7, RGCC, RGPD5, RGPD6, RHBDD3, RHBDL2, RHEB, RIIAD1, RMND5B, RNF103, RNF126, RNF13, RNF139, RNF14, RNF145, RNF180, RNF187, RNF2, RNF217, RNF41, RNLS, ROR1, RPF1, RPRM, RPS26, RPS6KA5, RRP8, RSBN1L, RSPH6A, RSPO4, RSU1, RTF1, RTL10, RTRAF, RWDD4, S100A3, S100A7, S100A7A, S1PR3, SACK1C, SACK1G, SACM1L, SACS, SALL1, SAMD4A, SAR1B, SAT1, SBF2, SCAF4, SCAP, SCFD1, SCGB2A1, SCGB2B2, SCGB3A1, SCML1, SCN1A, SCNN1B, SCOC, SCPEP1, SCYL3, SDCCAG8, SDF2L1, SDK1, SEC14L6, SEC22A, SERINC3, SERPINB12, SFMBT2, SFRP1, SFTPD, SH3BGRL3, SHB, SHC1, SHISAL1, SIGIRR, SIRPA, SKP1, SLC19A2, SLC1A3, SLC22A15, SLC22A3, SLC22A5, SLC22A7, SLC23A1, SLC25A14, SLC25A37, SLC25A40, SLC2A6, SLC30A9, SLC35A3, SLC35A4, SLC35F5, SLC46A2, SLC48A1, SLC5A6, SLC67A1, SLC6A14, SLC6A2, SLFN11, SLITRK4, SMAD5, SMARCC2, SMC4, SMIM1, SMIM22, SMTN, SMURF1, SMYD1, SNAP47, SNTB1, SNX13, SNX27, SNX4, SOAT2, SOCS3, SOFU1, SOX3, SOX7, SP1, SPACA5, SPACA5B, SPAG4, SPANXN5, SPATA1, SPATA31A1, SPATA31A3, SPATA31A5, SPATA31A6, SPATA31A7, SPATA9, SPECC1L, SPMIP9, SPOCK2, SPR, SPRYD3, SPTBN5, SRP14, SRP19, SRP54, SRP9, SRRT, SRSF6, SSTR1, ST6GAL1, STAC2, STAG2, STARD3, STAT6, STAU1, STC2, STH, STRADB, STRN3, STYX, SUB1, SVIL, SYCE2, SYCP2, SYDE2, SYNJ1, SYT13, TAAR1, TAB3, TADA1, TAF7, TANGO2, TAPT1, TAS2R3, TAS2R5, TBC1D3, TBC1D3B, TBC1D3C, TBC1D3F, TBCB, TBXT, TCEA2, TCEAL1, TCEAL8, TCERG1, TCF20, TCHHL1, TEKTL1, TESK2, TGFB2, TGFBR1, TGM6, THAP4, THNSL2, THRAP3, THYN1, TIMP4, TJP1, TLCD3A, TLR3, TM9SF4, TMCC1, TMCC2, TMCO1, TMED4, TMEM131, TMEM132A, TMEM132E, TMEM135, TMEM161B, TMEM170B, TMEM176A, TMEM179, TMEM200B, TMEM215, TMEM240, TMEM31, TMEM41B, TMEM45A, TMEM45B, TMEM50B, TMEM63C, TMEM67, TMEM87B, TNC, TNFRSF8, TNNC1, TOP1, TOP2A, TOR4A, TP53I13, TPGS2, TRAPPC1, TRAPPC11, TRAPPC13, TRAPPC6B, TRDMT1, TRIB2, TRIM16, TRIM34, TRIM41, TRIM47, TRIM52, TRIML1, TRMT11, TRMT61A, TSLIG3C, TSPAN31, TTC7A, TTC8, TTPAL, TULP1, TXNDC16, TYW1, TYW2, U2AF1L4, UBA5, UBE2B, UBE2L3, UBE2QL1, UBE2U, UBE3A, UBR2, UBR5, UBTD2, UBXN1, UCKL1, UFC1, UGP2, UIMC1, UPRT, UQCC1, URI1, UROC1, USE1, USH1C, USP16, USP30, USP31, USP33, USP47, USP8, UTS2B, VAMP4, VDAC1, VIM, VIPR1, VLDLR, VN1R1, VPS11, VPS26C, VPS29, VPS9D1, VWA3B, VWA7, WDR26, WDR33, WDR4, WDR44, WDR55, WDR5B, WDR81, WDR86, WFDC8, WNT11, WNT7B, WWC1, WWP1, WWTR1, XAB2, XKR3, XRCC1, YIF1B, YTHDC2, YTHDF1, YWHAB, YWHAH, ZBTB18, ZBTB33, ZBTB44, ZBTB7A, ZBTB8A, ZC3H7B, ZCCHC10, ZDHHC14, ZDHHC8, ZFP30, ZFP36L2, ZFP62, ZFP64, ZFX, ZG16B, ZHX1, ZHX3, ZKSCAN1, ZKSCAN8, ZNF100, ZNF107, ZNF138, ZNF14, ZNF146, ZNF148, ZNF181, ZNF217, ZNF24, ZNF25, ZNF251, ZNF254, ZNF260, ZNF273, ZNF296, ZNF3, ZNF302, ZNF304, ZNF326, ZNF33A, ZNF33B, ZNF345, ZNF346, ZNF354B, ZNF37A, ZNF394, ZNF410, ZNF416, ZNF420, ZNF43, ZNF486, ZNF490, ZNF493, ZNF500, ZNF506, ZNF517, ZNF567, ZNF571, ZNF579, ZNF582, ZNF585A, ZNF585B, ZNF595, ZNF599, ZNF605, ZNF615, ZNF626, ZNF675, ZNF676, ZNF678, ZNF680, ZNF683, ZNF687, ZNF718, ZNF721, ZNF728, ZNF737, ZNF75D, ZNF77, ZNF773, ZNF792, ZNF829, ZNF844, ZNF875, ZNF92, ZPBP2, ZSCAN21

Column: 41598_2020_69905_MOESM5_ESM.xlsx-3_3-Unnamed_20
Caption: MIR205HG and PCAT18 in both cohorts (R > 0.3 p-value < 0.05) (Supplementary data **3.1**)  Supplementary Data 3
Genes (1207): A1BG, AADACL2, AANAT, AAR2, ABAT, ABCA10, ABCA8, ABCC3, ABCD1, ABCF1, ABCG5, ABHD13, ACAD8, ACSM1, ACSM4, ACSM6, ACSS1, ACTN1, ACTRT1, ADAD2, ADAM17, ADAM22, ADAM33, ADAM9, ADAMTS19, ADCY1, ADCYAP1, ADH6, ADH7, ADRA2B, AFF3, AHDC1, AHSG, AKAP8, ALDH16A1, ALDH18A1, ALDH6A1, ALG11, AMBN, ANAPC16, ANGPT2, ANK1, ANKFY1, ANKRD2, ANPEP, AP2A1, APEX2, APOA5, APOB, APOL5, APP, AQP9, ARAP3, ARHGAP44, ARHGDIG, ARL16, ARL17A, ARL17B, ARL3, ARMH4, ARPC5L, ARPP21, ARSK, ART5, ASB14, ASCC1, ASIP, ASMT, ASNSD1, ASS1, ASTN1, ASXL3, ATAD3A, ATG10, ATP11B, ATP1A4, ATP1B2, ATP1B4, ATP4B, ATP6V1C2, ATP7B, ATP8A2, ATP9B, AUH, AUNIP, AURKC, B3GALT6, B3GNT8, B4GALT2, B4GALT4, BACE2, BACH1, BAG1, BAG2, BAIAP2L1, BAIAP2L2, BAIAP3, BBOX1, BBS1, BCAP29, BCDIN3D, BCL2L15, BEGAIN, BPIFA3, BPIFB1, BRDT, BRI3, BRME1, BSN, BTG4, C10orf120, C10orf53, C12orf76, C1orf74, C22orf15, C3orf18, C5, C5AR1, CA14, CA9, CAB39L, CACNA1E, CACNA1F, CACNA2D2, CACNG6, CADPS, CALB2, CALCR, CALN1, CALU, CAMK1D, CAMK2G, CAMSAP1, CANT1, CAPNS2, CARD14, CASQ1, CASQ2, CATIP, CATSPER3, CBL, CBR1, CBX2, CBX8, CBY3, CCDC106, CCDC137, CCDC146, CCDC178, CCDC181, CCDC60, CCDC83, CCDC85C, CCDC90B, CCL28, CCNG1, CCNL1, CD164L2, CD300E, CD33, CD55, CDA, CDADC1, CDC42EP1, CDH20, CDH3, CDHR3, CDIP1, CDKN1C, CDKN2AIP, CDS2, CDV3, CDX2, CEACAM7, CEBPB, CEP104, CERKL, CFAP141, CFAP210, CFAP95, CFL1, CGB8, CHAF1B, CHMP1B, CHMP2A, CHMP5, CHORDC1, CHRD, CHRNA2, CHRNA5, CHRNA6, CIDEA, CKMT1A, CKMT1B, CLCN5, CLCNKB, CLDN19, CLDN7, CLDN9, CLEC4E, CLEC5A, CLEC9A, CLIC4, CLK4, CLPX, CLRN1, CLUH, CLXN, CLYBL, CMTM5, CNNM3, COA3, COG3, COL19A1, COL9A2, COLEC10, COLQ, COMMD3, COMMD9, COMTD1, COX8A, CP, CPA1, CPA5, CPB1, CPEB2, CPO, CRIPTO, CRK, CRP, CRPPA, CRTC1, CRY2, CSMD3, CST5, CSTB, CSTF2T, CTCFL, CTIF, CTSG, CUL3, CXADR, CXCL1, CXCL8, CXorf51B, CYB5R2, CYBA, CYBC1, CYP21A2, CYP2C9, CYP4X1, CYTH1, CYTL1, DAG1, DAGLA, DCLRE1C, DDN, DDX21, DDX25, DDX54, DEFA6, DESI1, DGCR6L, DGKI, DGKK, DHDDS, DHRS12, DIS3, DMKN, DMXL2, DNAH11, DNAJB8, DNAJC6, DNASE1L3, DOC2B, DPPA2, DPPA3, DPYS, DRC12, DRP2, DSTN, DTX1, DTX3, DUS1L, DUSP29, DUSP4, DYNC2I2, DYNLRB2, DYRK1B, DYTN, EAF1, ECHDC2, ECI2, EFCAB5, EFNA5, EGFL6, EGLN2, EIF2B5, EIF4A3, ELAVL2, ELAVL3, ELFN2, ELSPBP1, EMX1, ENO4, EPB42, EPN1, ERCC2, ESD, ESYT1, ETV2, ETV4, EVPL, EXOC6, EYS, EZHIP, F13B, F7, FABP2, FAIM, FAM217A, FAM221B, FAM3C, FAM47B, FAM53B, FAM81B, FAT3, FBLN1, FBXL22, FBXL3, FBXW12, FCAR, FCER2, FCGR2B, FCGR2C, FCGRT, FER1L5, FEZ1, FGB, FGD1, FGF2, FGF8, FIMP1, FITM2, FKBP1B, FKBP3, FKRP, FLG2, FLRT2, FMN2, FN3KRP, FNDC3B, FNDC9, FOXD2, FOXD4, FOXK1, FOXK2, FTSJ1, FUBP3, FUOM, FURIN, G0S2, G6PC2, GABRG2, GABRR3, GAD1, GADL1, GAGE12C, GAL, GALK1, GALNTL5, GARNL3, GBA1, GDF5, GDF9, GDPD1, GDPD4, GET4, GFRA1, GIPC2, GIT1, GJB4, GJD2, GK5, GKN2, GLCE, GLDC, GLRA3, GLYATL3, GMPS, GNA12, GNAZ, GOT1L1, GP2, GPA33, GPAA1, GPALPP1, GPATCH11, GPN2, GPR119, GPR137, GPR151, GPR157, GPR84, GPRC5D, GRHL3, GRIA1, GRIA2, GRID2, GRK6, GRK7, GSDMC, GSDME, GSK3A, GSR, GSTM3, GTF2F2, GTF2H1, GUCY2F, GYS2, H1-6, H2BC5, HABP2, HADH, HAGH, HBA1, HBA2, HBB, HEBP2, HERC4, HGD, HGS, HHIP, HHIPL2, HIBCH, HIF1A, HLA-C, HLF, HMGCS2, HNF4A, HNRNPDL, HNRNPL, HOXA10, HOXA13, HOXB13, HOXB5, HOXB6, HOXB8, HOXC11, HPR, HPRT1, HRK, HSBP1L1, HSD17B12, HSPA12A, HSPA12B, HSPBP1, HTATIP2, ICAM1, ICMT, ID4, IFNA10, IFNAR2, IFRD1, IFT70A, IGDCC3, IGFL2, IGH, IL10RB, IL17RD, IL17RE, IL19, IL1B, IL22RA2, IL36G, IL5, ILDR2, INAVA, INO80, INTS6, IQCF5, IRAK2, IRF2BP1, IRGQ, IRS4, ISOC2, ITGB8, ITIH2, ITIH3, ITPR3, JAG2, JUND, KANSL1, KAT7, KBTBD6, KBTBD7, KCNIP1, KCNIP2, KCNJ15, KCNK10, KCNK17, KDF1, KIAA2013, KIFC3, KLF15, KLHDC8A, KLK12, KPLCE, KPTN, KRABD3, KRT20, KRT7, KRT81, KRT86, KRTAP10-4, KRTAP16-1, KRTAP22-2, KYNU, L1CAM, LAMTOR4, LCE2A, LCTL, LDHAL6B, LDLRAD2, LEF1, LENG1, LEPROTL1, LGALS3BP, LGALS7B, LGI3, LHFPL5, LIG4, LIMA1, LIMK1, LIPM, LONRF2, LRFN4, LRP12, LRP8, LRRC46, LRRC49, LRRC53, LRRN3, LRRTM2, LSAMP, LSM7, LTB4R, LUZP2, LYG1, MACROD2, MAFG, MAGEB10, MAGEB17, MAML2, MAP3K6, MAP6, MAPKAPK5, MARCHF7, MARK4, MATN2, MATN3, MCF2, MCFD2, MCPH1, MDFIC, MDK, MDP1, ME2, MECR, MED24, MED25, MED29, MED4, MEGF9, MEOX2, MEP1B, MEST, MET, METTL1, METTL23, MEX3C, MGAT4B, MIP, MLANA, MLLT3, MLXIP, MMP1, MOCOS, MPC2, MRO, MROH2A, MROH2B, MRPL12, MRTO4, MSANTD3, MSI2, MSTN, MT4, MTCH2, MTMR11, MTMR9, MTRF1, MTRF1L, MUC15, MUC16, MUC19, MYF5, MYL1, MYL7, MYOC, MZT2B, N4BP2L1, NAPSA, NARF, NAT14, NAT2, NCBP2L, NCOA6, NDFIP2, NDOR1, NDRG3, NDUFAF1, NEK3, NELFB, NEU2, NFASC, NFE2, NFIL3, NFKBIA, NFKBIB, NFX1, NHSL1, NIPAL1, NKX2-2, NLGN1, NLRP5, NMNAT3, NOC2L, NOTUM, NPAS1, NPHS1, NPLOC4, NR0B1, NR2E3, NRSN1, NSMCE4A, NT5C1A, NT5C2, NTMT1, NUDC, NUDT6, NUFIP1, NUP210, NXN, NXPH2, NXPH3, OBI1, ODAD4, ODF2L, OLFM2, OLFM3, OPHN1, OPN4, OPRK1, OR10AD1, OR10H1, OR10J5, OR11H4, OR14A16, OR1D5, OR2A4, OR2H1, OR2T10, OR2Y1, OR2Z1, OR52J3, OR56A1, OR5AK2, OR5AN1, OR5AR1, OR6B3, OR6M1, OR6V1, OR9Q1, ORC2, OSBPL3, OSBPL7, OTOA, OTOL1, OTX2, OVGP1, OXLD1, PABPC1L2B, PAF1, PALM, PASD1, PAX2, PCDH15, PCK1, PCM1, PCSK2, PCSK4, PDLIM3, PEAK3, PELI2, PET100, PEX11G, PFN1, PGBD5, PGM5, PGS1, PHC2, PHEX, PIBF1, PIGP, PIGV, PIK3CB, PILRA, PIN1, PINLYP, PIP4K2B, PIRT, PITX3, PKD1L3, PKD2L2, PKHD1L1, PKP3, PLA2G7, PLA2R1, PLAC1, PLAGL1, PLAUR, PLD1, PLD4, PLEKHF2, PLET1, PLOD1, PLOD3, PLP2, PLSCR1, PLSCR2, PLXNA1, PMEL, PML, PMM2, PNLIPRP1, PNP, PNPLA3, PNPLA7, POLR1E, POU3F2, POU5F1B, PPA1, PPA2, PPBP, PPDPFL, PPEF2, PPID, PPM1M, PPP1R14C, PPP1R1C, PPP1R27, PPP1R3C, PPP2R1A, PPP3R2, PPP6R1, PPRC1, PRAC1, PRAMEF12, PRAMEF15, PRAMEF19, PRAMEF26, PRAMEF9, PRDM1, PRMT8, PROM1, PRPF31, PRR12, PRR14L, PRR32, PRRG1, PRSS16, PRXL2A, PSMC5, PTCH2, PTOV1, PTPN11, PTPRT, PTPRU, PUM1, PWWP3B, PXDC1, QTGAL, RAB11B, RAB27A, RAB3C, RAB3IP, RAB40B, RAB4B, RABEP1, RABGAP1L, RAC3, RANGAP1, RANGRF, RAP1GAP2, RAP1GDS1, RASA2, RASGRF1, RASSF6, RAX2, RBM26, RBMS2, RBP7, RCBTB1, RCC1, RCN1, RD3, RD3L, REG3A, REG4, RFX6, RHOB, RIBC2, RIGI, RIIAD1, RINL, RIPPLY2, RIPPLY3, RIT2, RITA1, RLN1, RNASE9, RNF149, RNF19A, RNF213, RNF25, RNF43, RP1, RPE65, RPL13A, RPL36A, RPL36A-HNRNPH2, RPL37, RPS24, RPS5, RRH, RRP9, RRS1, RSPO2, RTP1, RUNDC1, RXFP2, RXRG, S100A12, S100A8, S1PR3, SAA1, SAA2, SAA4, SAMD15, SAXO4, SBK1, SBSPON, SCAF1, SCGN, SCNN1D, SCP2, SCRN3, SCUBE2, SDC1, SEMA4C, SERPINA6, SERPINB4, SERPINB8, SERPINC1, SF3B1, SFRP1, SFTPC, SGCZ, SGTA, SH3BP1, SHKBP1, SHOX2, SIRT2, SIRT7, SLC11A1, SLC11A2, SLC12A3, SLC16A13, SLC17A3, SLC17A4, SLC18A2, SLC18B1, SLC1A3, SLC22A8, SLC22A9, SLC24A4, SLC25A12, SLC25A15, SLC25A19, SLC25A21, SLC25A42, SLC25A51, SLC26A3, SLC26A5, SLC26A8, SLC27A6, SLC28A2, SLC29A2, SLC2A11, SLC2A12, SLC2A14, SLC2A5, SLC2A6, SLC2A8, SLC30A10, SLC30A3, SLC35F2, SLC36A4, SLC38A10, SLC38A11, SLC39A8, SLC41A2, SLC45A1, SLC4A10, SLC52A2, SLC5A9, SLC6A20, SLC6A9, SLC7A13, SLC9A4, SLCO1B3, SLCO4C1, SLITRK1, SLITRK2, SLITRK3, SMAGP, SMARCE1, SMC1B, SMCO3, SMPDL3B, SMS, SMYD3, SNCAIP, SNORC, SNRNP70, SNRPD2, SNRPD3, SNX1, SNX31, SOD2, SORBS3, SORCS1, SOWAHA, SOX1, SOX13, SPAG11B, SPAG8, SPATA24, SPATA3, SPATA4, SPECC1, SPEF2, SPHK2, SPINT1, SPMIP5, SPMIP6, SPRY2, SPRYD7, SPTBN4, SRP14, SRPRB, SSH1, SSPN, SSU72, SSUH2, ST14, ST18, ST6GALNAC2, ST8SIA1, STAC, STATH, STIM1, STK16, STK32B, STK38, STON2, STPG2, STX8, SUCLA2, SUGT1, SUN1, SURF4, SWSAP1, SYCP1, SYNPR, SYP, SYPL2, SYT6, SYT9, SYTL5, TAAR5, TAC1, TAGLN2, TAOK3, TAP2, TARBP1, TAS2R1, TAS2R16, TAS2R40, TAS2R7, TBC1D17, TBC1D21, TBCD, TBL2, TBX22, TCEAL1, TCF19, TCF21, TDO2, TDRD1, TDRD3, TES, TFPT, TFRC, THBS3, THBS4, THSD7B, TICAM2, TIGD1, TIMCC, TKT, TLCD2, TLX2, TM4SF5, TM9SF3, TMC7, TMCO1, TMEM107, TMEM209, TMEM39B, TMEM43, TMEM65, TMEM79, TMEM91, TMPRSS11A, TMPRSS7, TMT1A, TNF, TNFRSF12A, TNFRSF9, TNKS, TNMD, TNPO3, TNR, TONSL, TP53, TP53INP2, TP73, TPH2, TPRX1, TRABD2B, TRAPPC3L, TRAPPC6A, TRDN, TREM2, TRIM13, TRIM28, TRIM45, TRIM74, TRIML2, TRMT112, TRPA1, TRPC3, TRPM3, TSBP1, TSPAN14, TSPYL4, TSR1, TSR3, TTC28, TTLL12, TTLL2, TTLL9, TTYH3, TUB, TUBA3D, TUBB3, TULP2, TUT7, TXLNA, U2AF2, UBAP2, UBE2M, UBE2O, UBE2R2, UBE3C, UBL4B, UBL5, ULK4, UNC13D, UPF3B, UQCRQ, USP31, USP36, USP50, USP51, UTY, VIP, VLDLR, VN1R1, VPS26A, VPS35L, VPS39, VRK3, VSIG10, VWA8, WASF2, WDFY2, WDR45B, WDR5, WDR93, WNT3A, XAF1, XAGE2, XKR5, XKR8, XXYLT1, YIPF6, YPEL2, YPEL5, YTHDF2, ZACN, ZBED4, ZBTB20, ZBTB37, ZC3H13, ZDHHC18, ZDHHC20, ZFP14, ZFPM1, ZFY, ZIM3, ZMYND10, ZMYND19, ZNF112, ZNF134, ZNF141, ZNF165, ZNF17, ZNF222, ZNF223, ZNF225, ZNF226, ZNF227, ZNF233, ZNF234, ZNF283, ZNF284, ZNF300, ZNF324, ZNF324B, ZNF418, ZNF428, ZNF432, ZNF441, ZNF446, ZNF45, ZNF484, ZNF490, ZNF502, ZNF513, ZNF517, ZNF541, ZNF548, ZNF552, ZNF555, ZNF563, ZNF564, ZNF565, ZNF574, ZNF576, ZNF580, ZNF583, ZNF584, ZNF586, ZNF593, ZNF606, ZNF615, ZNF649, ZNF653, ZNF697, ZNF7, ZNF717, ZNF746, ZNF766, ZNF776, ZNF780A, ZNF780B, ZNF805, ZNF808, ZNF814, ZNF816, ZNF823, ZNF83, ZP2, ZP4
